Source: Rummagene, which extracts columns of genes from supplementary tables. Genes are given as human symbols even where the study used another organism, and not in the table's order.

Genes (12): MT-ND4L, MT-ND5, MT-ND2, MT-ND6, MT-ND4, MT-CYB, MT-ATP8, MT-ND3, MT-CO3, MT-CO1, MT-CO2, MT-ND1
Column: insects-14-00085.nxml--PCGs
Caption: Most PCGs have a typical initiation codon of ATN (**Table 2**)  Initiation and termination codons of protein coding genes (PCGs) of the newly sequenced complete mitogenomesmt1825ND2COX1COX2ATP8APT6COX3ND3ND5ND4ND4LND6CYTBND1

Paper: PMC9865218
